Source: Rummagene, which extracts columns of genes from supplementary tables. Genes are given as human symbols even where the study used another organism, and not in the table's order.

Genes (5): CD19, CD22, CD38, CD70, TNFRSF8
Column: KONI_9_1825177.nxml--Unnamed_0
Caption: were used. The cell lines were immunophenotyped via flow cytometry for lymphoma antigen expression (**Table 1**)  Surface antigen expression of lymphoma cell lines. Raji, Daudi and JeKo-1 cell lines were screened for target antigen expression using flow cytometry. Lymphoma cells were co-incubated with primary biotinylated antibodies for 15 min at 4°C. Antigen expression was detected using a secondary PE-coupled anti-biotin antibody. Mean positivity and mean fluorescence index (MFI) values ± SD were calculated using staining with the secondary antibody alone as a negative control, n = 3CD19CD20CD22CD30CD38CD70CD79b

Paper: PMC7781805
